Gene lists read by software from the paper's tables and supplementary files (Rummagene). Names were converted to human gene symbols, whatever the organism studied; row order is not kept.

Genes (12): CCL2 KITLG VEGFA CXCL9 HGF CXCL10 MIF CCL7 TNFSF10 CCL27 CCL5 LIF
Column: 41387_2025_Article_372.nxml-Table_2-Cytokine_pg_mL_1

Paper: PMC11993659
